Gene lists read by software from the paper's tables and supplementary files (Rummagene). Names were converted to human gene symbols, whatever the organism studied; row order is not kept.

Genes (17): CCL3, DPEP1, DSCAM, ENO2, FN1, GRN, IL10RB, KIR2DL3, LDLRAP1, PARP1, PECR, POSTN, PPP1R14A, SFRP4, TIGIT, TIMP2, TNFAIP8
Column: v1.xml-Table_2-Plasma_Protein

Paper: PMC13542052
